Paper: PMC12749530 (part 2 of 2)
Gene lists read by software from the paper's tables and supplementary files (Rummagene). Names were converted to human gene symbols, whatever the organism studied; row order is not kept.

Column: 42003_2025_9226_MOESM4_ESM.xlsx-Fig_2G-Unnamed_16
Genes (256): ACKR3, ACVRL1, AIF1, ANXA1, APCS, APOA2, B2M, BATF, BCL10, BDKRB2, BMP6, BMP7, C1QA, C1QB, C1QC, C1QL1, C1QTNF2, C1QTNF5, C1QTNF6, C2, C5AR1, C8G, C9, CALR, CCL11, CCL14, CCL16, CCL19, CCL2, CCL21, CCL25, CCL26, CCL28, CCL3L1, CCL4, CCL5, CCL8, CCR1, CCR2, CCR4, CCR5, CCR6, CCR7, CCR9, CCRL2, CD14, CD180, CD19, CD1D, CD209, CD244, CD27, CD28, CD3D, CD3E, CD4, CD40, CD40LG, CD74, CD79A, CD86, CD8A, CD8B, CDH17, CFD, CFP, CGAS, CITED1, CMKLR1, COL3A1, COL8A1, CSF1R, CSF3R, CST7, CTF1, CTSH, CTSL, CTSS, CTSV, CUEDC2, CX3CL1, CX3CR1, CXCL10, CXCL11, CXCL14, CXCL2, CXCR3, CXCR5, CXCR6, CYBA, CYBB, CYSLTR1, DEFB1, DHX58, EBI3, EDAR, EMID1, EXT1, FADD, FAS, FCER1G, FCGR1A, FCN2, FFAR2, FLOT1, FOXJ1, FYN, GALP, GAPDH, GATA3, GBA1, GDF10, GDF15, GZMM, HAVCR2, HMGB2, HSPA5, HSPA6, IFI30, IFI35, IFIH1, IFIT3, IFNG, IFNGR2, IL10, IL10RB, IL13RA2, IL15, IL18, IL18RAP, IL20RA, IL20RB, IL27, IL27RA, IL2RG, IL7, IRAK1BP1, IRF1, IRF7, ISG15, ISG20, ITM2A, JAK3, KIT, KLRD1, KLRK1, LAT2, LBP, LCK, LIF, LIME1, LRP8, LRRC19, LTB, LY86, LY9, LY96, LYAR, MAD2L2, MARCO, MATK, MBL2, MEF2C, MIF, MSR1, MX1, N4BP3, NFATC2, NGF, NMI, NRROS, OAS1, OAS2, OASL, OSM, PARK7, PCK1, PGLYRP1, PHB2, PLSCR1, PPBP, PPP1R14B, PPP6C, PQBP1, PSME1, PSME2, PTGDS, PTK2B, PTPN6, PVRIG, PYCARD, RAB20, RAB27A, RAB34, RAC2, RARA, RIGI, RNASE6, ROMO1, RPS3, RPS6, RSAD2, S100A12, S100A14, SASH3, SCARA3, SCIMP, SCNN1B, SELENOS, SERPING1, SFTPD, SH2D1A, SLAMF6, SLC15A3, SLPI, STAT1, STING1, SYK, TAP1, TAP2, TAPBP, TASL, TGFB1, TGFB3, TLR2, TLR4, TLR7, TLR8, TLR9, TMEM126A, TNF, TNFRSF12A, TNFRSF13B, TNFRSF18, TNFRSF1B, TNFRSF4, TNFRSF9, TNFSF12, TNFSF13, TNFSF13B, TNFSF18, TNFSF9, TOLLIP, TRAT1, TREM1, TRIM14, TWIST1, TYROBP, ULBP1, UNC93B1, VAMP8, VTN, WFDC2, XCL1, ZBP1, ZCCHC3

Column: 42003_2025_9226_MOESM4_ESM.xlsx-Fig_2G-Unnamed_18
Genes (235): ACKR3, ACVRL1, AIF1, ANXA1, APCS, APOA2, B2M, BATF, BCL10, BMP6, C1QA, C1QB, C1QC, C1QL1, C1QTNF2, C1QTNF5, C1QTNF6, C2, C5AR1, C8G, C9, CALR, CCL14, CCL16, CCL19, CCL2, CCL21, CCL25, CCL26, CCL28, CCL3L1, CCL4, CCL5, CCL8, CCR1, CCR2, CCR5, CCR7, CCR9, CCRL2, CD14, CD180, CD19, CD1D, CD209, CD244, CD27, CD28, CD3D, CD3E, CD4, CD40, CD74, CD79A, CD86, CD8A, CD8B, CDH17, CFD, CFP, CGAS, CITED1, CMKLR1, COL3A1, COL8A1, CSF1R, CSF3R, CST7, CTF1, CTSH, CTSL, CTSS, CTSV, CUEDC2, CX3CL1, CX3CR1, CXCL10, CXCL11, CXCL14, CXCR3, CXCR5, CXCR6, CYBA, CYBB, CYSLTR1, DEFB1, DHX58, EBI3, EMID1, EXT1, FADD, FAS, FCER1G, FCGR1A, FCN2, FFAR2, FLOT1, FOXJ1, FYN, GALP, GAPDH, GATA3, GBA1, GDF10, GZMM, HAVCR2, HMGB2, HSPA5, HSPA6, IFI30, IFI35, IFIH1, IFIT3, IFNGR2, IL10, IL10RB, IL13RA2, IL15, IL18, IL18RAP, IL20RA, IL20RB, IL27, IL27RA, IL2RG, IL7, IRAK1BP1, IRF1, IRF7, ISG15, ISG20, ITM2A, JAK3, KIT, KLRK1, LAT2, LBP, LCK, LIF, LIME1, LTB, LY86, LY9, LY96, LYAR, MAD2L2, MARCO, MATK, MBL2, MEF2C, MIF, MSR1, MX1, N4BP3, NFATC2, NGF, NMI, NRROS, OAS1, OAS2, OASL, PARK7, PCK1, PHB2, PLSCR1, PPP1R14B, PPP6C, PQBP1, PSME1, PSME2, PTGDS, PTK2B, PTPN6, PVRIG, PYCARD, RAB20, RAB27A, RAB34, RAC2, RARA, RIGI, RNASE6, ROMO1, RPS3, RPS6, RSAD2, S100A12, S100A14, SASH3, SCARA3, SCIMP, SCNN1B, SELENOS, SERPING1, SFTPD, SH2D1A, SLAMF6, SLC15A3, SLPI, STAT1, STING1, SYK, TAP1, TAP2, TAPBP, TASL, TGFB1, TGFB3, TLR2, TLR4, TLR7, TLR8, TLR9, TMEM126A, TNF, TNFRSF12A, TNFRSF13B, TNFRSF1B, TNFRSF9, TNFSF12, TNFSF13, TNFSF13B, TNFSF9, TOLLIP, TRAT1, TRIM14, TWIST1, TYROBP, UNC93B1, VAMP8, VTN, WFDC2, XCL1, ZBP1, ZCCHC3

Column: 42003_2025_9226_MOESM4_ESM.xlsx-Fig_2H-1-Fig_2H-1_The_expression_levels_of_glucose_metabolism_related_genes_Threshold_FDR_0_05_and_log2fold_change_0
Genes (70): ACACB, ATF2, BRAF, CAMK2A, CAMK2B, CAMK2G, CBL, CPT1A, CREB1, CREB5, CREBBP, CRKL, EP300, EPM2A, EPM2AIP1, FOXO1, GNAQ, GSK3B, GYS1, HK2, IGF1, INPP5A, INPPL1, INSR, IRS1, ITPR2, KRAS, MAPK8, MAPK9, MTOR, PDHA1, PDPK1, PFKFB1, PFKM, PHKA1, PHKB, PIK3CA, PIK3CB, PLCB1, PLCB4, PPARA, PPP1CB, PPP1R3A, PPP1R3F, PPP3CA, PPP3CB, PPP4R3A, PPP4R3B, PRKAA1, PRKAA2, PRKAB2, PRKACA, PRKACB, PRKAG3, PRKAR2A, PRKCI, PYGL, PYGM, RAPGEF1, RHOQ, RPTOR, SIK1, SIK2, SOCS4, SORBS1, SOS1, SOS2, SREBF1, TSC1, UGP2

Column: 42003_2025_9226_MOESM4_ESM.xlsx-Fig_2H-1-Unnamed_2
Genes (79): ACACB, ACADM, ATF2, BRAF, CAMK2A, CAMK2B, CAMK2G, CBL, CPT1A, CREB1, CREB5, CREBBP, CRKL, EP300, EPM2A, FOXO1, GNAQ, GSK3B, GYS1, HK2, IGF1, INPP5A, INPP5K, INPPL1, INSR, IRS1, ITPR2, ITPR3, KRAS, MAPK8, MAPK9, MTOR, PDE3B, PDHA1, PDPK1, PFKFB1, PFKM, PGM2, PHKA1, PHKB, PIK3CA, PIK3CB, PLCB1, PLCB4, PPARA, PPARGC1A, PPP1CB, PPP1R3A, PPP1R3D, PPP1R3F, PPP3CA, PPP3CB, PPP4R3A, PPP4R3B, PRKAA1, PRKAA2, PRKAB2, PRKACA, PRKACB, PRKAG3, PRKAR2A, PRKCI, PYGL, PYGM, RAPGEF1, RHOQ, RPS6KB1, RPTOR, SIK1, SIK2, SIRT1, SOCS3, SOCS4, SORBS1, SOS1, SOS2, SREBF1, TSC1, UGP2

Column: 42003_2025_9226_MOESM4_ESM.xlsx-Fig_2H-1-Unnamed_4; 42003_2025_9226_MOESM4_ESM.xlsx-Fig_2H-1-Unnamed_6
Genes (82): ACACA, ACACB, ACADM, ADCY2, AKT2, BRAF, CAMK2A, CAMK2B, CAMK2G, CBL, CBLB, CPT1B, CREB1, CREB5, CREBBP, CRKL, EP300, EPM2A, EPM2AIP1, FASN, GNAQ, GSK3B, GYS1, HK2, IGF1, IKBKB, INPP5A, INPP5K, INPPL1, INSR, IRS1, ITPR2, ITPR3, KRAS, LIPE, MAPK10, MAPK9, MKNK2, MTOR, PDE3B, PDHA1, PDPK1, PFKFB1, PFKL, PHKA1, PHKA2, PHKB, PIK3CA, PIK3R2, PLCB1, PLCB4, PPARA, PPP1CB, PPP1R3A, PPP1R3B, PPP1R3F, PPP3CA, PPP4R3A, PPP4R3B, PRKAA1, PRKAA2, PRKAB2, PRKACA, PRKACB, PRKAG2, PRKAR2A, PTPN1, PYGB, PYGL, RAPGEF1, RHOQ, RPTOR, SH2B2, SIK1, SIK2, SLC2A1, SOCS4, SORBS1, SOS1, SOS2, SREBF1, TSC1

Column: 42003_2025_9226_MOESM4_ESM.xlsx-Fig_2H-2-Fig_2H-2_The_expression_levels_of_oxidative_metabolism_related_genes_Threshold_FDR_0_05_and_log2fold_change_0; 42003_2025_9226_MOESM4_ESM.xlsx-Fig_2H-2-Unnamed_2
Genes (88): ACSL5, ACTG1, ADCY3, ATP5F1C, ATP5F1D, ATP5MC1, ATP5MC2, ATP5MC3, ATP5ME, ATP5MG, ATP5PB, ATP5PF, ATP5PO, ATP6V0B, ATP6V0D1, ATP6V1F, ATP6V1G1, CCNB1, CHCHD2, COX16, COX17, COX20, COX4I1, COX4I2, COX5A, COX5B, COX6A2, COX6B2, COX6C, COX7A1, COX7A2, COX7A2L, COX7B, COX7C, COX8A, COXFA4, COXFA4L2, CPT1C, CREB3L4, CYC1, DPF1, FGF21, HRAS, MAPK11, MT-ND3, NDUFA1, NDUFA11, NDUFA13, NDUFA2, NDUFA6, NDUFA7, NDUFA8, NDUFA9, NDUFAB1, NDUFAF2, NDUFAF3, NDUFAF8, NDUFB1, NDUFB10, NDUFB11, NDUFB2, NDUFB4, NDUFB5, NDUFB6, NDUFB7, NDUFB8, NDUFB9, NDUFC1, NDUFC2, NDUFS3, NDUFS4, NDUFS5, NDUFS6, NDUFS8, NDUFV1, NDUFV2, PARK7, PLIN1, PPA2, PPARG, RPS6, RPS6KA1, SDHB, UQCR10, UQCR11, UQCRB, UQCRC1, UQCRQ

Column: 42003_2025_9226_MOESM4_ESM.xlsx-Fig_2H-2-Unnamed_4; 42003_2025_9226_MOESM4_ESM.xlsx-Fig_2H-2-Unnamed_6
Genes (85): ACSL5, ACTB, ACTG1, ADCY3, ATP5F1C, ATP5F1D, ATP5MC1, ATP5MC2, ATP5MC3, ATP5ME, ATP5MG, ATP5PB, ATP5PF, ATP5PO, ATP6V0B, ATP6V1E2, ATP6V1F, ATP6V1G1, CCNB1, CHCHD2, COX16, COX17, COX18, COX20, COX4I1, COX4I2, COX5A, COX5B, COX6A2, COX6B2, COX6C, COX7A1, COX7A2, COX7A2L, COX7B, COX7C, COX8A, COXFA4, COXFA4L2, CREB3L4, CYCS, DPF1, FGF21, HRAS, MAPK11, MAPK13, NDUFA1, NDUFA11, NDUFA13, NDUFA2, NDUFA6, NDUFA7, NDUFA8, NDUFAB1, NDUFAF2, NDUFAF3, NDUFAF8, NDUFB1, NDUFB10, NDUFB11, NDUFB2, NDUFB4, NDUFB5, NDUFB6, NDUFB7, NDUFB8, NDUFB9, NDUFC1, NDUFC2, NDUFS3, NDUFS4, NDUFS5, NDUFS6, NDUFS8, NDUFV2, NPR1, PARK7, RPS6, RPS6KA1, SDHD, TCIRG1, UQCR10, UQCR11, UQCRB, UQCRQ

Column: 42003_2025_9226_MOESM4_ESM.xlsx-Fig_2H-2-Unnamed_8
Genes (99): ACSL3, ACTL6A, ATP5F1C, ATP5MC2, ATP5MC3, ATP5ME, ATP5MG, ATP5PB, ATP5PF, ATP5PO, ATP6V1A, ATP6V1D, ATP6V1F, ATP6V1G1, ATP6V1G2, CCNB1, CHCHD2, COA4, COX11, COX16, COX20, COX5A, COX6C, COX7A1, COX7A2L, COX7B, COX7C, COX8A, COXFA4, CREB1, CREB3, CREB3L4, CREB5, CYCS, GRB2, KRAS, MAPK13, MAPK14, MT-ATP8, MT-CO1, MT-CO2, MT-CO3, MT-ND1, MT-ND2, MT-ND3, NDUFA1, NDUFA11, NDUFA13, NDUFA2, NDUFA5, NDUFA6, NDUFA7, NDUFA8, NDUFAB1, NDUFAF1, NDUFAF2, NDUFAF4, NDUFAF7, NDUFAF8, NDUFB1, NDUFB10, NDUFB11, NDUFB2, NDUFB4, NDUFB5, NDUFB6, NDUFB7, NDUFB8, NDUFB9, NDUFC1, NDUFC2, NDUFS1, NDUFS3, NDUFS4, NDUFS5, NDUFS6, NDUFS8, NDUFV2, NRAS, PPA1, PPA2, PPARG, PPARGC1A, PRKAB2, PRKACB, PRKAG3, PRKG1, RPS6, RPS6KA1, RPS6KA6, SDHC, SDHD, SMARCB1, SMARCC1, UQCR10, UQCR11, UQCRB, UQCRC2, UQCRQ

Column: 42003_2025_9226_MOESM4_ESM.xlsx-Fig_2H-2-Unnamed_10
Genes (100): ACSL3, ACTL6A, ATP5F1C, ATP5MC2, ATP5MC3, ATP5ME, ATP5MG, ATP5PB, ATP5PF, ATP5PO, ATP6V1A, ATP6V1D, ATP6V1F, ATP6V1G1, ATP6V1G2, CCNB1, CHCHD2, COA4, COX11, COX16, COX20, COX5A, COX5B, COX6C, COX7A1, COX7A2, COX7A2L, COX7B, COX7C, COX8A, COXFA4, CREB1, CREB3, CREB3L4, CREB5, CYCS, GRB2, KRAS, MAPK13, MAPK14, MT-ATP8, MT-CO1, MT-CO2, MT-CO3, MT-ND1, MT-ND2, MT-ND3, NDUFA1, NDUFA11, NDUFA13, NDUFA2, NDUFA5, NDUFA6, NDUFA7, NDUFA8, NDUFAB1, NDUFAF1, NDUFAF2, NDUFAF4, NDUFAF7, NDUFAF8, NDUFB1, NDUFB10, NDUFB11, NDUFB2, NDUFB4, NDUFB5, NDUFB6, NDUFB7, NDUFB8, NDUFB9, NDUFC1, NDUFC2, NDUFS1, NDUFS3, NDUFS4, NDUFS5, NDUFS6, NDUFS8, NDUFV2, NRAS, PPA1, PPA2, PPARG, PPARGC1A, PRKAB2, PRKACB, PRKG1, RPS6, RPS6KA1, RPS6KA6, SDHC, SDHD, SMARCB1, SMARCC1, UQCR10, UQCR11, UQCRB, UQCRC2, UQCRQ

Column: 42003_2025_9226_MOESM4_ESM.xlsx-Fig_2H-2-Unnamed_12; 42003_2025_9226_MOESM4_ESM.xlsx-Fig_2H-2-Unnamed_14
Genes (100): ACSL1, ACTL6A, ATP5F1A, ATP5F1C, ATP5F1D, ATP5MC1, ATP5MC2, ATP5MC3, ATP5ME, ATP5MG, ATP5PB, ATP5PF, ATP5PO, ATP6V1D, ATP6V1E2, ATP6V1F, ATP6V1G1, CCNB1, CHCHD2, CNR1, COA4, COX11, COX16, COX4I1, COX4I2, COX5A, COX5B, COX6C, COX7A1, COX7A2L, COX7B, COX7C, COX8A, COXFA4, CREB1, CREB3, CYC1, CYCS, MGLL, MT-ATP8, MT-CO1, MT-CO2, MT-CO3, MT-ND1, MT-ND2, MT-ND3, NDUFA1, NDUFA10, NDUFA11, NDUFA13, NDUFA2, NDUFA5, NDUFA6, NDUFA7, NDUFA8, NDUFA9, NDUFAB1, NDUFAF2, NDUFAF8, NDUFB1, NDUFB10, NDUFB11, NDUFB2, NDUFB4, NDUFB5, NDUFB6, NDUFB7, NDUFB8, NDUFB9, NDUFC1, NDUFC2, NDUFS1, NDUFS3, NDUFS4, NDUFS5, NDUFS6, NDUFS8, NDUFV1, NDUFV2, PARK7, PPA1, PPA2, PPARG, PPARGC1A, PRKAA1, RPS6, RPS6KA6, SDHAF2, SDHB, SDHC, SDHD, SMARCB1, SMARCC1, SMARCD3, UQCR10, UQCR11, UQCRB, UQCRC1, UQCRC2, UQCRQ

Column: 42003_2025_9226_MOESM4_ESM.xlsx-Fig_2H-2-Unnamed_16
Genes (112): ACSL4, ACTB, ACTG1, ATP5F1D, ATP5MC1, ATP5MC2, ATP5MC3, ATP5ME, ATP5MG, ATP5PB, ATP5PF, ATP5PO, ATP6AP1, ATP6V0B, ATP6V0D1, ATP6V1B1, ATP6V1D, ATP6V1F, ATP6V1G1, ATP6V1G3, CCNB1, CHCHD2, COX16, COX17, COX19, COX4I1, COX4I2, COX5A, COX5B, COX6C, COX7A1, COX7A2, COX7A2L, COX7B, COX7C, COX8A, COXFA4, CPT1C, CREB3, CREB3L1, CREB3L4, CYCS, FGF21, GRB2, HRAS, LHPP, MAPK11, MAPK12, MGLL, MT-CO1, MT-CO2, MT-CO3, MT-CYB, MT-ND1, MT-ND2, MT-ND3, MT-ND4, MT-ND4L, MT-ND6, NDUFA1, NDUFA10, NDUFA11, NDUFA13, NDUFA2, NDUFA5, NDUFA6, NDUFA7, NDUFA8, NDUFA9, NDUFAB1, NDUFAF2, NDUFAF3, NDUFAF8, NDUFB1, NDUFB10, NDUFB11, NDUFB2, NDUFB4, NDUFB5, NDUFB6, NDUFB7, NDUFB8, NDUFB9, NDUFC1, NDUFC2, NDUFS3, NDUFS4, NDUFS5, NDUFS6, NDUFS8, NDUFV1, NDUFV2, NRAS, PARK7, PLIN1, PPA1, PPA2, PPARG, PRKAB2, PRKAG3, RPS6, RPS6KA1, SDHAF2, SDHB, SDHC, SDHD, SMARCE1, TCIRG1, UQCR10, UQCR11, UQCRB, UQCRQ

Column: 42003_2025_9226_MOESM4_ESM.xlsx-Fig_2H-2-Unnamed_18
Genes (109): ACSL4, ACTB, ACTG1, ATP5F1D, ATP5MC1, ATP5MC2, ATP5MC3, ATP5ME, ATP5MG, ATP5PB, ATP5PF, ATP5PO, ATP6AP1, ATP6V0B, ATP6V0D1, ATP6V1D, ATP6V1F, ATP6V1G1, ATP6V1G3, CCNB1, CHCHD2, COX16, COX17, COX19, COX4I1, COX4I2, COX5A, COX5B, COX6C, COX7A1, COX7A2, COX7A2L, COX7B, COX7C, COX8A, COXFA4, CPT1C, CREB3, CREB3L1, CREB3L4, CYCS, GRB2, HRAS, LHPP, MAPK11, MAPK12, MGLL, MT-CO1, MT-CO2, MT-CO3, MT-CYB, MT-ND1, MT-ND2, MT-ND3, MT-ND4, MT-ND4L, MT-ND6, NDUFA1, NDUFA10, NDUFA11, NDUFA13, NDUFA2, NDUFA5, NDUFA6, NDUFA7, NDUFA8, NDUFA9, NDUFAB1, NDUFAF2, NDUFAF3, NDUFAF8, NDUFB1, NDUFB10, NDUFB11, NDUFB2, NDUFB4, NDUFB5, NDUFB6, NDUFB7, NDUFB8, NDUFB9, NDUFC1, NDUFC2, NDUFS3, NDUFS4, NDUFS5, NDUFS6, NDUFS8, NDUFV1, NDUFV2, NRAS, PARK7, PLIN1, PPA1, PPA2, PRKAB2, PRKAG3, RPS6, RPS6KA1, SDHAF2, SDHB, SDHC, SDHD, SMARCE1, TCIRG1, UQCR10, UQCR11, UQCRB, UQCRQ

Column: 42003_2025_9226_MOESM4_ESM.xlsx-Fig_2I-1-Fig_2I-1_The_expression_levels_of_fatty_acid_synthesis_related_genes_Threshold_FDR_0_05_and_log2fold_change_0
Genes (22): ACOX1, ACOX2, ACOX3, ADIPOQ, ANGPTL4, APOA5, CPT1A, CPT1B, CPT1C, CPT2, CYP27A1, PCK1, PCK2, PLIN1, PLIN4, PLIN5, PPARA, RXRA, SLC27A1, SLC27A4, SLC27A5, UBC

Column: 42003_2025_9226_MOESM4_ESM.xlsx-Fig_2I-1-Unnamed_2
Genes (18): ACOX1, ACOX3, ACSL6, ADIPOQ, ANGPTL4, APOA5, CPT1B, CPT1C, CYP27A1, PCK2, PLIN1, PLIN4, PLIN5, PPARA, SLC27A1, SLC27A4, SLC27A5, UBC

Column: 42003_2025_9226_MOESM4_ESM.xlsx-Fig_2I-1-Unnamed_4
Genes (32): ACAA1, ACADL, ACADM, ACOX1, ACSBG1, ACSL1, ANGPTL4, APOA5, CPT1A, CPT1B, CYP27A1, CYP8B1, DBI, EHHADH, FABP3, FABP4, FABP5, HMGCS1, LPL, ME1, NR1H3, PCK1, PDPK1, PLIN2, PLIN4, PLIN5, PPARA, PPARD, PPARG, RXRG, SCD, UBC

Column: 42003_2025_9226_MOESM4_ESM.xlsx-Fig_2I-1-Unnamed_6
Genes (32): ACAA1, ACADL, ACADM, ACOX1, ACSBG1, ACSL1, ANGPTL4, APOA5, CPT1A, CPT1B, CYP27A1, CYP8B1, DBI, EHHADH, FABP2, FABP3, FABP4, FABP5, HMGCS1, LPL, ME1, NR1H3, PDPK1, PLIN2, PLIN4, PLIN5, PPARA, PPARD, PPARG, RXRG, SCD, UBC

Column: 42003_2025_9226_MOESM4_ESM.xlsx-Fig_2I-2-Fig_2I-2_The_expression_levels_of_fatty_acid_degradation_related_genes_Threshold_FDR_0_05_and_log2fold_change_0
Genes (35): ABHD2, CDS2, DGKA, DPEP1, ENPP2, FAAH, FITM2, GNB3, GPIHBP1, HADHA, INPP5J, INPP5K, INPPL1, ITPKC, LIPE, LPCAT1, MTMR1, MTMR7, PCK1, PDGFA, PI4KA, PI4KB, PIGO, PIGQ, PIGT, PISD, PLA2G4B, PLCH2, PLSCR3, PNPLA2, PNPLA6, SLC27A1, SLC37A4, SREBF1, TMEM150A

Column: 42003_2025_9226_MOESM4_ESM.xlsx-Fig_2I-2-Unnamed_2
Genes (38): ABHD2, CDS2, DGKA, DPEP1, ENPP2, FAAH, FITM2, GNB3, GPIHBP1, HADHA, INPP5J, INPP5K, INPPL1, INSIG1, ITPKC, LIPE, LPCAT1, MTMR1, MTMR7, PCK1, PDGFA, PI4KA, PI4KB, PIGO, PIGQ, PIGT, PISD, PLA2G4B, PLCH2, PLSCR3, PNPLA2, PNPLA6, SLC22A4, SLC27A1, SLC37A4, SOCS2, SREBF1, TMEM150A

Column: 42003_2025_9226_MOESM4_ESM.xlsx-Fig_2I-2-Unnamed_4
Genes (37): ABHD2, ABHD5, ABHD6, BECN1, C3, CHPT1, CISH, DDHD2, DGAT1, DPM2, DPM3, FITM2, GNB3, GPAT3, GPIHBP1, HTR2B, INSIG1, LIPE, LPCAT3, LPL, MTMR2, PCK1, PHB2, PI4K2A, PIGF, PIGH, PIGK, PIGP, PLA2G4B, PNPLA2, PNPLA3, PRDX6, SOCS4, SOCS5, TAMM41, THEM5, THRSP

Column: 42003_2025_9226_MOESM4_ESM.xlsx-Fig_2I-2-Unnamed_6
Genes (36): ABHD2, ABHD5, ABHD6, BECN1, C3, CHPT1, CISH, DDHD2, DGAT1, DPM2, DPM3, FITM2, GNB3, GPAT3, GPIHBP1, HTR2B, INSIG1, LIPE, LPCAT3, LPL, MTMR2, PHB2, PI4K2A, PIGF, PIGH, PIGK, PIGP, PLA2G4B, PNPLA2, PNPLA3, PRDX6, SOCS4, SOCS5, TAMM41, THEM5, THRSP
